Source: Rummagene, which extracts columns of genes from supplementary tables. Genes are given as human symbols even where the study used another organism, and not in the table's order.

Genes (11): BDNF, BTG2, FAM78A, FLT4, MTSS1, PPARA, PTX3, SLC7A2, SOX18, TNFSF12, VASH1
Column: 1471-2164-14-23.nxml--Unnamed_0
Caption: Using siRNA to knockdown VASH**1**  Fold change and P values of VASH1 and its predicted children in fully supplemented conditions and SFD conditions, after knockdown of VASH1VASH1BDNFBTG2FAM78AFLT4MTSS1PPARAPTX3SLC7A2SOX18TNFSF12

Genes (504): AATF, ABL1, ACIN1, ACTN1, ACTN2, ACTN4, ACVR1, ACVR1B, ADORA2A, AGTR2, AHR, AHRR, AKT1, AKT1S1, ALOX12, ANGPTL4, ANXA1, ANXA4, ANXA5, APAF1, API5, APOE, APP, ARHGEF6, ASAH2, ATF5, ATOH1, AVEN, AXIN1, BABAM2, BAD, BAG1, BAG2, BAG3, BAG4, BAG5, BAK1, BARD1, BAX, BBC3, BCAP29, BCAP31, BCAR1, BCL10, BCL2, BCL2A1, BCL2L1, BCL2L11, BCL2L12, BCL2L13, BCL2L2, BCL3, BCL6, BCLAF1, BDNF, BECN1, BEX3, BFAR, BID, BIK, BIRC2, BIRC3, BIRC5, BIRC6, BIRC7, BMF, BNIP1, BNIP2, BNIP3, BNIP3L, BOK, BRAF, BTG1, BTK, BUB1B, CALR, CARD10, CARD11, CARD6, CARD8, CARD9, CASP1, CASP10, CASP14, CASP2, CASP3, CASP4, CASP5, CASP6, CASP7, CASP8, CASP8AP2, CASP9, CBX4, CCAR1, CCAR2, CCL2, CD2, CD38, CD3E, CD3G, CD40, CD40LG, CD5, CD5L, CDK11B, CDK5, CDK5R1, CDKN2A, CEBPB, CEBPG, CFDP1, CFL1, CFLAR, CHEK2, CIB1, CIDEA, CIDEB, CIDEC, CKAP2, CLCF1, CLDN15, CLIC1, CLN3, CLU, CRADD, CRIPTO, CSE1L, CSRNP1, CTNNAL1, CTNNBL1, CTSB, CUL1, CUL2, CUL4A, CUL5, CXCR4, CYCS, DAD1, DAP, DAP3, DAPK1, DAPK3, DAXX, DBH, DDAH2, DDIT3, DDX20, DDX41, DEDD, DEDD2, DFFA, DFFB, DHCR24, DIABLO, DNAJA3, DNASE1, DNASE2, DNM2, DOCK1, DPF1, DPF2, DUSP22, E2F1, EAF2, EBAG9, EDAR, EEF1A2, EEF1E1, EFHC1, EGLN3, EI24, EIF2AK2, EIF2AK3, ELMO1, ELMO2, ELMO3, EP300, ERCC2, ERN2, ESPL1, F2, F2R, FADD, FAF1, FAIM, FAIM2, FAS, FASTK, FASTKD4, FEM1B, FGFR1, FOXL2, FOXO1, FOXO3, FXR1, GADD45A, GADD45B, GADD45G, GAS2, GCLC, GDF5, GLO1, GLRX2, GML, GRIK2, GSTP1, GULP1, GZMH, HDAC1, HDAC3, HIF1A, HIP1, HIPK2, HIPK3, HMGB1, HSPA1A, HSPA1B, HSPA5, HSPD1, HSPE1, HTATIP2, HTT, IER3, IFI16, IFIH1, IFNB1, IGF1, IGF1R, IGFBP3, IKBKG, IL10, IL19, IL1A, IL1B, IL24, IL2RB, IL4, IL6, ING4, INHA, INKA1, IP6K2, IP6K3, ITGB2, ITGB3BP, ITM2B, JADE1, JAG2, LAG3, LALBA, LAMTOR5, LGALS1, LGALS12, LGALS7, LITAF, LTA, LTBR, LUC7L3, MADD, MAGEH1, MALT1, MAP3K1, MAP3K10, MAP3K20, MAP3K5, MAPK1, MAPK8, MAPK8IP2, MBD4, MCL1, MDM4, MGMT, MITF, MLH1, MMP9, MNT, MOAP1, MRPS30, MSH2, MSH6, MTCH1, MTFP1, MX1, MYBL2, MYC, MYO18A, NAE1, NCKAP1, NCR1, NDUFS1, NDUFS3, NEK6, NFKB1, NFKBIA, NGFR, NKX3-2, NME1, NME3, NME5, NME6, NOTCH1, NOTCH2, NPM1, NR4A1, NRG2, NTN1, NUDT2, NUP62, OPA1, OSM, P2RX1, PACS2, PAK1, PAK5, PAWR, PAX3, PCBP4, PCSK9, PDCD1, PDCD2, PDCD4, PDCD5, PDCD6, PDCD6IP, PDCD7, PDIA2, PDIA3, PEA15, PECR, PEG3, PERP, PHB1, PHLDA1, PHLDA2, PHLPP1, PIDD1, PIGT, PIK3CA, PIK3CG, PIK3R1, PIK3R2, PIM1, PIM2, PLAGL1, PLAGL2, PLEKHF1, PMAIP1, PML, POU4F1, PPARD, PPM1F, PPP1R13B, PPP1R15A, PPP2CA, PPP2R1A, PPP2R1B, PPT1, PRDX2, PRKAA1, PRKCA, PRKCZ, PRKDC, PRKRA, PRLR, PRODH, PROP1, PRUNE2, PSEN1, PSEN2, PTEN, PTK2B, PTPN6, PURA, PURB, PYCARD, RAB27A, RABEP1, RAD21, RAD9A, RAF1, RARG, RASSF5, RELA, RHOB, RHOT1, RHOT2, RIPK2, RIPK3, RNF130, RNF216, RNF34, RNF7, ROCK1, RRAGA, RRAGC, RTKN, RTN4, RUNX3, RYBP, SART1, SCARB1, SEMA4D, SEMA6A, SERPINB9, SFN, SFRP1, SFRP5, SGK1, SGPL1, SGPP1, SH3GLB1, SH3KBP1, SHB, SIAH1, SIAH2, SIRT1, SLAMF7, SLK, SMNDC1, SMO, SNCA, SNRK, SOCS2, SOCS3, SON, SPHK1, SPN, SQSTM1, STAMBP, STAT1, STAT5A, STAT5B, STK17A, STK17B, STK3, STK4, STRADB, SULF1, TAOK2, TBX3, TESK2, TESMIN, TGFB2, TIA1, TIAL1, TLR2, TMBIM6, TNF, TNFAIP3, TNFAIP8, TNFRSF10A, TNFRSF10B, TNFRSF10C, TNFRSF10D, TNFRSF11B, TNFRSF12A, TNFRSF14, TNFRSF18, TNFRSF19, TNFRSF1A, TNFRSF1B, TNFRSF21, TNFRSF25, TNFRSF9, TNFSF10, TNFSF12, TNFSF13B, TOPORS, TP53, TP53BP2, TP53I3, TP53INP1, TP63, TPD52L1, TRAF1, TRAF2, TRAF3, TRAF3IP2, TRAF4, TRAF5, TRAF6, TRAF7, TRIB3, TRIM35, TUBB, TXNDC5, TXNL1, UACA, UBE4B, UBOX5, UNC13B, UNC5B, UNC5C, VCP, VDAC1, YARS1, YWHAH, YWHAZ, ZBTB16, ZC3HC1, ZDHHC16, ZNF346, ZNF443
Column: 1471-2164-14-23-S5.xlsx-Sheet1-GENE_ID
Caption: specifically at apoptosis-associated RNAs in the GRN. Analaysis using the Fatigo software (http://www.fatigo.org/) identified **5**  Additional file 5List of apoptosis associated RNA’s in the Codelink microarray platform and the GRN  Click here for file

Paper: PMC3570387
